Paper: PMC4065097
Gene lists read by software from the paper's tables and supplementary files (Rummagene). Names were converted to human gene symbols, whatever the organism studied; row order is not kept.

Column: pone.0100436.pdf-3-Gene_symbol
Genes (12): AKT1, CASP2, CCNA2, CDC25C, CDK20, CDKN1A, DAPK2, GADD45A, IL23A, MAPK1, RAF1, STAT3

Column: pone.0100436.pdf-3-Unnamed_2
Genes (13): ATM, CCNB1, CDKL1, CDKN1A, CDKN2A, CHEK1, FOS, GRAP2, HSPB1, MAPK14, NOD1, PTGS2, RIPK2

Column: pone.0100436.pdf-3-Unnamed_3
Genes (10): AHSA1, ATR, CDC25A, CDKN2A, CDKN2D, CHEK2, IGF1R, MAPK8, STAT3, TCEAL1
